Paper: PMC11641718
Source: Rummagene, which extracts columns of genes from supplementary tables. Genes are given as human symbols even where the study used another organism, and not in the table's order.

Column: ijms-25-12984.nxml-Table_1-Gene_Name
Genes (9): PRDX2, AHNAK, CYCS, RAB35, PSMB1, PLBD1, CAST, KLK6, TMOD3
